Paper: PMC4380509 (part 2 of 2)
Gene lists read by software from the paper's tables and supplementary files (Rummagene). Names were converted to human gene symbols, whatever the organism studied; row order is not kept.

Column: NIHMS61925-supplement-dataset2.xlsx-0007-Gene
Caption: our final integrated phylogenetic trees (Fig. 2a-c) and final list of somatic point mutations (**Supplementary Data Set 2**)
Genes (1311): AAGAB, AASS, ABCA4, ABCB1, ABCB4, ABCC1, ABCC9, ABCD1, ABCF3, ABHD2, ABI3BP, ABLIM2, ABRAXAS2, ACAD9, ACOXL, ACSL1, ACTL8, ACTN2, ACTN4, ACVR1, ADAD1, ADAM12, ADAM28, ADAMTS14, ADAMTS18, ADAMTS19, ADAMTS2, ADAMTS20, ADAMTS6, ADAMTSL3, ADAR, ADARB2, ADCY8, ADGB, ADGRA1, ADGRB3, ADGRE1, ADGRL2, ADGRL3, ADH6, ADRB2, AFAP1, AFAP1L1, AFF3, AGAP1, AGBL1, AGBL4, AHI1, AHNAK, AIG1, AIM2, AJAP1, AK8, AKAP13, AKR1B1, ALG14, ALK, ALKAL1, ALOXE3, AMFR, AMPH, ANGPT1, ANK2, ANK3, ANKDD1A, ANKEF1, ANKH, ANKRD17, ANKS1B, ANKS6, ANO2, ANO3, ANO4, ANO6, ANP32A, ANTXR1, AOX1, AP1B1, APLF, APOL3, APP, AQP4, ARF5, ARFGEF1, ARFGEF2, ARHGAP15, ARHGAP22, ARHGAP24, ARHGAP32, ARHGAP40, ARHGAP42, ARHGAP44, ARHGEF28, ARHGEF3, ARHGEF33, ARID3A, ARIH1, ARMC3, ARMC6, ARPP21, ARSB, ARSG, ASB4, ASIC2, ASIC5, ASTN1, ASTN2, ASXL3, ATE1, ATF1, ATG10, ATG7, ATP10B, ATP13A4, ATP1A4, ATP6V0E1, ATP6V1C2, ATP9B, ATPAF1, ATRNL1, ATXN1, AUTS2, AVL9, BCAS3, BCAT1, BCL2L14, BCL7A, BCL9L, BHLHE40, BID, BLM, BMPER, BMPR1B, BNIP1, BPIFC, BPTF, BRCA1, BRD3, BRINP3, BSPH1, C10orf88, C1QTNF9, C2CD5, C4orf50, C6, C6orf132, C8orf34, C9orf72, C9orf85, CA10, CACHD1, CACNA1A, CACNA1C, CACNA1D, CACNA1E, CACNA1I, CACNA2D3, CACUL1, CADM1, CADM2, CADPS, CALN1, CAMK1D, CAMK2A, CAMKMT, CAMSAP2, CAPN13, CAPN14, CARD9, CBX5, CCBE1, CCDC125, CCDC134, CCDC141, CCDC150, CCDC178, CCDC7, CCDC73, CCDC88A, CCDC91, CCNJL, CCNY, CCSER1, CCT3, CD109, CD180, CDC14A, CDC42BPA, CDC42BPB, CDH11, CDH12, CDH13, CDH20, CDH22, CDH23, CDH4, CDH8, CDHR2, CDK14, CDKAL1, CDYL, CECR2, CELF4, CENPN, CENPP, CEP112, CEP128, CEP192, CEP350, CERT1, CFAP20DC, CFAP299, CFAP47, CFAP52, CFDP1, CFH, CGGBP1, CHCHD6, CHD4, CHD6, CHD7, CHL1, CHODL, CHPF2, CHRM2, CHRNA2, CHST11, CHSY3, CLASRP, CLDN11, CLDN14, CLEC12A, CLEC16A, CLMP, CLOCK, CLSTN2, CLVS1, CLYBL, CMTR1, CNGB1, CNGB3, CNOT4, CNOT6, CNTN2, CNTN4, CNTN5, CNTN6, CNTNAP2, CNTNAP3, CNTNAP4, CNTNAP5, COL11A1, COL12A1, COL19A1, COL22A1, COL23A1, COL24A1, COL4A4, COL4A6, COL8A1, COLEC12, COPS7B, COQ6, COQ8A, COX10, COX7B2, CPA6, CPE, CPNE4, CPNE8, CPS1, CRACDL, CREB5, CRELD1, CRLF1, CRPPA, CSMD1, CSMD2, CSMD3, CSNK2A2, CSRNP1, CTBP2, CTNNA2, CTNNA3, CTNND2, CUL5, CUTC, CUX1, CXCR5, CXorf38, CYFIP1, DAAM1, DAB1, DACH2, DCAF5, DCAF8, DCC, DCLK1, DCP1B, DCTN2, DCUN1D1, DDAH1, DDB1, DDX1, DDX10, DDX60L, DEPDC1B, DGKB, DGKG, DGKI, DGKQ, DHRS7, DIAPH3, DIDO1, DIO2, DLC1, DLGAP2, DLGAP3, DMD, DNA2, DNAH1, DNAH12, DNAH14, DNAH5, DNAH6, DNAH7, DNAI4, DNAJC12, DNAJC5B, DNER, DNM2, DOCK1, DOCK2, DOCK3, DOCK4, DOK5, DPF3, DPP10, DPP6, DRD2, DSCAM, DSCAML1, DST, DUS2, EARS2, EDA, EDEM2, EEPD1, EFHD1, EFNB2, EGFR, EHMT1, EIF2S1, EIF4EBP1, EIF4G3, ELAVL2, ELOVL5, ELOVL6, EMCN, EML1, EML6, ENC1, ENOX1, ENPEP, ENTPD7, EPHA6, EPHA7, EPHB1, EPM2A, EPN1, ERBB4, ERC2, EREG, ERICH3, ERP44, ESF1, ESRRG, EVI5, EXOC4, EXOC6B, EYA4, EYS, F13B, FAAH2, FABP6, FAF1, FAM107B, FAM135B, FAM13A, FAM13B, FAM151B, FAM163A, FAM20C, FAM222B, FAM227A, FAM47E, FAM53A, FAM53B, FARS2, FASTKD3, FAT2, FAT3, FBRSL1, FBXL14, FBXL2, FBXL7, FBXO17, FBXO36, FBXW7, FCHO2, FGF12, FGF14, FHAD1, FHIT, FHL2, FHL3, FHOD3, FLT1, FMN2, FOXK2, FOXP1, FOXP2, FRAS1, FREM2, FRMD4B, FRMD5, FRMPD2, FRRS1, FRYL, FSHR, FSTL4, FSTL5, FTO, FUCA1, FUT6, FYB1, FYN, G3BP2, GAB4, GABBR2, GABRA2, GABRA4, GABRB1, GABRB3, GABRG3, GABRQ, GAD2, GALK2, GALNT10, GALNT11, GALNT17, GALNT3, GALNT8, GALNT9, GALNTL6, GASK1B, GBE1, GBF1, GDA, GDI2, GDPD1, GGACT, GHITM, GHRH, GK5, GLB1, GLIS3, GLP2R, GLT1D1, GLT8D2, GNA11, GNA15, GNAL, GNAO1, GNB1L, GNPTAB, GOLPH3L, GPATCH11, GPC1, GPC5, GPC6, GPHN, GPR149, GPR160, GREB1L, GRIA1, GRIA2, GRIA3, GRIA4, GRID1, GRID2, GRIK1, GRIK2, GRIK3, GRIK5, GRIN2A, GRIN2B, GRM4, GRM5, GRM7, GRM8, GSAP, GSDMD, GTF2I, GTPBP4, GUCA1A, GYPB, H1-8, HAPLN1, HDAC9, HEATR5A, HERC1, HERPUD2, HEY2, HHAT, HIC1, HIVEP3, HMCN1, HMCN2, HNRNPA1, HNRNPUL1, HOOK1, HOOK3, HPSE2, HS2ST1, HS3ST4, HS6ST3, HTR1F, HTR4, HYDIN, ICAM1, IFI16, IFT20, IFTAP, IGF2BP3, IGFL4, IGSF11, IGSF21, IHO1, IL1RAPL2, ILF3, ILRUN, IMMP2L, IMPG1, IMPG2, INCENP, INPP4B, INPP5B, INSC, IQCB1, IQCH, IREB2, ISY1, ITGA4, ITGA9, ITPR2, ITPRID1, IVNS1ABP, JADE1, JAKMIP2, JARID2, JMJD1C, JPH2, KALRN, KANK3, KAT6A, KAT6B, KAZN, KCMF1, KCNAB1, KCNAB2, KCNB2, KCNC1, KCNC4, KCND2, KCND3, KCNH1, KCNH7, KCNIP1, KCNIP4, KCNJ4, KCNJ6, KCNK13, KCNK9, KCNMA1, KCNT2, KCTD8, KDM2A, KHDRBS2, KIAA0825, KIAA1614, KIF13A, KIF21A, KIF24, KIF26B, KIF2B, KIF3C, KIF9, KIFAP3, KIR3DL1, KIT, KLB, KLF8, KLHDC10, KLHL25, KLHL29, KLHL31, KLHL32, KLK2, KLKB1, KMT2A, KRT25, KRTAP20-1, LAMA5, LAMB1, LAMB4, LANCL1, LANCL3, LDB2, LDLRAD3, LDLRAD4, LEPR, LGR4, LGSN, LHFPL3, LHX2, LIFR, LIMCH1, LIMS1, LINGO2, LIPC, LIX1, LMOD1, LMX1B, LPA, LPIN1, LPP, LRCH1, LRFN5, LRIG2, LRMDA, LRP1B, LRPPRC, LRRC69, LRRD1, LRRIQ3, LRRTM3, LRRTM4, LSAMP, LSP1, LSR, LSS, LTBP1, LUZP2, LVRN, LYPD6B, MACF1, MACROD2, MACROH2A1, MAGI1, MAGI2, MAGI3, MALRD1, MAML2, MAML3, MAP3K5, MAP4K3, MAP7, MAPK10, MAPRE2, MARCHF1, MAST1, MB21D2, MBNL2, MCF2L2, MCTP1, MDGA2, MED15, MEOX2, MET, METAP1D, MIA3, MID1, MIPOL1, MITF, MLIP, MMP16, MMS22L, MON2, MPDZ, MPP4, MPPED2, MROH1, MROH2B, MRPL14, MRPS22, MRS2, MRTFA, MRTFB, MS4A1, MS4A4E, MSH3, MSI2, MSL2, MTA1, MTF2, MTG1, MTUS2, MUSK, MVK, MYCBP2, MYH14, MYH15, MYO16, MYO18B, MYO1B, MYO1D, MYO3A, MYO3B, MYO5A, MYO5C, MYT1L, N4BP2, NAALADL2, NADSYN1, NALCN, NALF1, NAV2, NCALD, NCAM2, NCKAP5, NCOA7, NDE1, NDST3, NDST4, NEDD4L, NEGR1, NEK1, NEK11, NEK5, NELL1, NELL2, NEURL1, NEXN, NF1, NFAT5, NFIA, NFIX, NFYC, NIPAL2, NIPBL, NKAIN2, NKAIN3, NLE1, NLGN1, NLN, NLRP14, NLRP7, NME8, NMNAT3, NOL4, NOP58, NPAS3, NPC1, NPY1R, NR3C2, NR5A2, NR6A1, NRAP, NREP, NRG1, NRG3, NRXN1, NRXN3, NSD1, NSD2, NSMCE2, NT5DC1, NTNG1, NTRK2, NUP93, NYAP2, OCA2, ONECUT1, OPCML, OR2L13, OR5H6, OR9Q1, ORC5, OSBPL3, OSTM1, OXR1, P4HB, PACS1, PACS2, PAICS, PAIP1, PAK5, PALLD, PALM2AKAP2, PANK4, PARD3, PARD3B, PARL, PARN, PARP3, PAX5, PAX6, PAXBP1, PCCB, PCDH11X, PCDH15, PCDH7, PCDHA11, PCDHGA12, PCGF6, PCLO, PCNX1, PCNX2, PCOLCE2, PCP4, PCSK2, PDE10A, PDE11A, PDE1A, PDE1C, PDE4D, PDGFD, PDGFRB, PDS5B, PDSS1, PDZRN3, PDZRN4, PEAK1, PER3, PGM5, PHACTR1, PHB2, PHEX, PHKB, PIBF1, PIK3C2A, PIM3, PIPOX, PKD2L2, PKHD1, PKHD1L1, PKN2, PKP4, PLAT, PLB1, PLCB1, PLCG2, PLCL2, PLD5, PLEKHA5, PLEKHA7, PLEKHH2, PLEKHM3, PLOD1, PLOD2, PLSCR3, PLXDC2, PLXNA2, PLXNC1, PNPLA1, PODNL1, POGLUT1, POLA1, POLN, POMGNT1, POTEA, POU2F1, PPARD, PPP1R9A, PPP2R2B, PPP2R3A, PPP4R3B, PPTC7, PRDM16, PRKCA, PRKCB, PRKG1, PRKN, PRNP, PROX1, PRPF8, PRSS2, PRUNE2, PSD3, PSEN1, PSG1, PSMC3, PSMD1, PTGER3, PTGFR, PTPN1, PTPN13, PTPRA, PTPRB, PTPRD, PTPRM, PTPRN2, PTPRR, PTPRT, PTPRZ1, PWWP2B, QTMAN, RAB10, RAB22A, RAB27B, RAB33B, RAB37, RAB3C, RAB8B, RABGAP1, RABL3, RAD54B, RAD9B, RADIL, RALYL, RANBP3, RAP1B, RAP1GAP, RAPGEF1, RAPGEF2, RAPGEF4, RAPH1, RASA3, RASGEF1C, RASSF3, RBFOX1, RBM27, RBM39, RBM47, RBMS3, RBPJ, RCAN2, RELB, RELN, RFTN1, RFX2, RFX4, RGS20, RGS6, RGS7, RHOBTB3, RHOT1, RIC3, RIMS1, RIMS2, RNF125, RNF31, RNMT, ROBO1, ROBO2, ROCK1, ROS1, RP1, RPIA, RPL11, RPRD2, RPS6KA5, RPSA2, RPTOR, RRM1, RSPO3, RSPRY1, RUNX2, RXRG, RYR2, RYR3, S100A16, S100A7A, SAFB, SAFB2, SAMD12, SASH1, SAV1, SCAPER, SCARB1, SCHIP1, SCML4, SCOC, SCUBE1, SDHA, SDK1, SEC14L2, SELENOF, SELPLG, SEMA3A, SEMA3F, SEMA4F, SEPTIN5, SEPTIN9, SERPINA11, SETBP1, SETD4, SETDB1, SF3B1, SF3B3, SGCD, SGCZ, SGK3, SGO2, SGSM1, SH3BP5, SH3GL3, SH3RF2, SH3TC2, SHANK1, SHANK2, SHISA6, SHISA9, SHPRH, SHROOM3, SIL1, SIM1, SIPA1L3, SKA1, SKAP2, SLC10A2, SLC14A1, SLC17A6, SLC1A3, SLC22A23, SLC24A2, SLC24A4, SLC24A5, SLC25A21, SLC25A23, SLC25A25, SLC25A33, SLC25A48, SLC26A5, SLC2A13, SLC2A9, SLC30A6, SLC35F1, SLC35G4, SLC38A1, SLC38A10, SLC38A6, SLC39A11, SLC39A12, SLC39A14, SLC4A10, SLC4A4, SLC67A1, SLC6A3, SLC7A1, SLC8A1, SLC9A9, SLCO1A2, SLCO3A1, SLCO4C1, SLCO5A1, SLF1, SLIT3, SLX4, SMR3B, SMYD3, SNAP47, SNRNP40, SNRPN, SNTB1, SNX29, SOCS5, SORBS1, SORBS2, SORCS1, SORCS3, SOX5, SOX6, SP100, SP140L, SPACA1, SPAG16, SPAG17, SPARC, SPATA16, SPATA18, SPDYA, SPECC1, SPECC1L, SPEF2, SPHKAP, SPIRE1, SPOCK1, SPOCK3, SPTLC3, SRCAP, SRGAP1, SRRM4, SSBP1, SSBP3, SSUH2, ST6GALNAC3, STAB1, STAC, STARD13, STARD3NL, STAU2, STK32B, STK33, STPG2, STX1A, STX8, STXBP5L, SUGCT, SUSD6, SYMPK, SYNE1, SYNJ2BP, SYT1, SYT10, SYT14, SYT2, SYT9, TACC1, TACR3, TAFA1, TAFA2, TAFA5, TANC2, TBC1D1, TBC1D22A, TBC1D23, TBC1D2B, TBC1D30, TBC1D32, TBC1D5, TBCK, TBX20, TCF4, TDRD3, TEKT3, TEKTL1, TENM2, TENM4, TET2, TEX10, TG, TGFA, THADA, THAP12, THSD4, THSD7B, TIAM1, TIAM2, TJP1, TLE3, TLE4, TLK1, TLL1, TM9SF4, TMEM120B, TMEM132B, TMEM132C, TMEM132D, TMEM150C, TMEM181, TMEM200A, TMEM232, TMEM38B, TMEM63C, TMPRSS11F, TMPRSS15, TMTC2, TNIK, TNN, TNR, TNRC6A, TNS2, TNS3, TOX, TP63, TPD52, TPSG1, TPTE, TPTE2, TRAF3IP3, TRAF5, TRAM2, TRAP1, TRAPPC5, TRDN, TRERF1, TRHDE, TRIM29, TRIM35, TRIM39, TRIM44, TRIM49, TRIM5, TRIM50, TRIM66, TRIM8, TRIML2, TRMT11, TRPC5, TRPM1, TRPM3, TRPM6, TRPM8, TRPV1, TRRAP, TSHZ2, TSNARE1, TTBK1, TTC17, TTC21A, TTC29, TTC6, TTC7B, TTLL11, TTLL6, TTR, TXNDC15, TXNL4A, TYR, UBAP2L, UBASH3B, UBE2E2, UBR4, UCK2, UGT2B11, UGT2B28, ULK4, UNC13C, UNC5D, UNC79, UQCR11, URM1, USH2A, USO1, USP9X, USP9Y, UTP6, UTRN, UVRAG, VASH2, VAV2, VAV3, VEGFC, VGLL3, VPS36, VPS53, VRK1, VRK2, VSIG10L, VSTM4, VTI1A, VWA3B, VWA8, WARS2, WASF3, WDPCP, WDR27, WDR49, WDR70, WHRN, WIPI1, WTAP, WWC1, WWOX, WWP2, XKR4, XPR1, XRCC4, YTHDC2, ZBBX, ZBTB10, ZBTB20, ZBTB35, ZC3H11D, ZCCHC7, ZCWPW2, ZDHHC14, ZEB2, ZFYVE26, ZFYVE28, ZGRF1, ZMAT3, ZMYM2, ZNF169, ZNF174, ZNF208, ZNF275, ZNF329, ZNF410, ZNF426, ZNF512B, ZNF521, ZNF536, ZNF549, ZNF599, ZNF615, ZNF680, ZNF732, ZNF735, ZNF738, ZNF804A, ZNF804B, ZNF831, ZNF90, ZNRF2, ZPLD1, ZRANB3, ZWILCH, ZYG11B

Column: NIHMS61925-supplement-dataset2.xlsx-0008-Gene
Caption: our final integrated phylogenetic trees (Fig. 2a-c) and final list of somatic point mutations (**Supplementary Data Set 2**)
Genes (827): AASDH, ABCB1, ABCC2, ACOX2, ACTG2, ACTL8, ACYP2, ADAM29, ADAM32, ADAMTS12, ADAMTS20, ADAMTS3, ADAP2, ADCY5, ADCY8, ADCYAP1R1, ADGRB3, ADGRL3, ADPRM, AGBL3, AGPAT4, ALKBH1, ANAPC1, ANGPT1, ANK2, ANKRD55, ANKS1B, ANO2, APBA2, APBB1IP, APLF, APOL3, AR, ARHGAP22, ARHGAP32, ARHGEF28, ARHGEF38, ASAP2, ASS1, ASTN2, ASXL3, ATG10, ATG9A, ATM, ATP10B, ATP9A, ATPAF2, AUTS2, B3GALNT2, BANK1, BATF, BCAR3, BCKDHB, BDH2, BHMT2, BLTP3B, BNC2, BPI, BRINP3, BSND, BTBD2, BTBD9, C1QTNF7, C20orf96, C2CD2, CACHD1, CACNA1C, CACNA2D1, CACNA2D3, CADM2, CADPS, CALN1, CAMK4, CAMTA1, CARMIL1, CBFA2T2, CCDC102B, CCDC149, CCDC167, CCDC178, CCDC18, CCDC38, CCDC39, CCDC62, CCDC7, CCDC85A, CCDC88C, CCN4, CCSER1, CCSER2, CD300LB, CDH18, CDH2, CDK12, CDK17, CDK8, CEACAM1, CECR2, CELF4, CEP152, CEP85L, CES1, CFAP221, CFAP299, CFAP54, CFHR4, CHD2, CHFR, CHL1, CHN1, CHRM2, CHST9, CHSY3, CLMP, CMSS1, CNIH2, CNTLN, CNTN5, CNTN6, CNTNAP2, CNTNAP3, CNTNAP5, COL13A1, COL21A1, COL22A1, COL23A1, COL25A1, COL26A1, COL27A1, COL4A1, COL4A2, COL5A1, COL6A5, COL8A1, COMMD10, COQ2, CORIN, COX7B2, CPEB4, CPNE4, CPS1, CPXM2, CROT, CSMD1, CSMD3, CSRNP3, CTDSPL, CTNNA2, CTNNA3, CTNND2, CTSC, CTSO, CUBN, CUL5, CYP11B2, CYP19A1, CYP27C1, CYP2C18, CYRIB, CYTH1, DAAM1, DAAM2, DAB2IP, DAPK1, DBX2, DCC, DCHS2, DCP1A, DDHD1, DDX10, DDX47, DEFB107B, DENND2B, DENND4C, DEPDC5, DGKB, DGKG, DKK2, DLGAP2, DMD, DMRT1, DMTF1, DNAH11, DNAH8, DNAH9, DNAJC5, DNM3, DOCK1, DOCK10, DOCK11, DOCK4, DOK5, DPF3, DPH1, DPP10, DPP6, DPY19L2, DPYD, DRICH1, DSC3, DSG1, DSG2, DTD1, DUSP22, DYNC1I1, DZANK1, E2F3, EBF1, EBF3, EDIL3, EIF2AK3, ELAVL4, ELL2, ELOVL4, ENOX1, ENTHD1, EPB41, EPCIP, EPHA3, EPHA4, EPHB1, EPM2A, EPS15, ERBB4, ERC2, ERCC6L2, ERCC8, ERICH6B, ERLIN2, ETNPPL, ETV5, EXOC6B, EYA4, EYS, FAF1, FAM133A, FAM13A, FAM13B, FARS2, FATE1, FBP2, FBXL2, FBXW2, FCRL5, FER1L5, FGF14, FHOD3, FKBP5, FLG, FLI1, FLRT2, FOXP1, FOXP2, FRMD4A, FRMPD2, FRMPD3, FRY, FSTL4, FYB1, FYB2, GABRA3, GABRB1, GABRB2, GABRB3, GABRG3, GADL1, GAK, GALNT13, GALNT14, GALNTL6, GARNL3, GBP2, GCFC2, GFRA1, GKAP1, GLI3, GLIS1, GLRA3, GMDS, GMPR, GPC5, GPM6A, GPR158, GPR39, GRB14, GREM2, GRHL1, GRIA2, GRIA4, GRID1, GRID2, GRIK1, GRIK2, GRIK3, GRK5, GRM1, GRM5, GRM7, GSDMC, GSG1L, GTPBP4, GUCA1B, GUCY1A2, GYPC, GYPE, HCN1, HCRTR2, HDX, HEATR5A, HECTD2, HECW1, HERC4, HFM1, HHIP, HIVEP1, HIVEP3, HMCN1, HMGA2, HOXC8, HPCAL4, HPSE2, HS3ST3A1, HS6ST3, HSF2BP, HYCC1, IGF2BP3, IGSF11, IGSF22, IKZF2, IL13RA1, IL1RAPL1, IL1RAPL2, ILF3, IMMP2L, IMPG2, IPO11, IREB2, ITK, ITPR1, JAM3, JHY, JPH2, JUP, KAT6B, KCNB1, KCNB2, KCND1, KCNH5, KCNH7, KCNIP1, KCNIP4, KCNJ3, KCNJ9, KCNK2, KCNMA1, KCNQ2, KCNQ3, KCNT2, KCTD16, KDM5A, KHDRBS2, KIAA1217, KIF14, KIF4A, KIF6, KLF12, KLHL1, KLHL13, KLHL32, KMT2E, KREMEN2, KRT72, KSR2, KYAT1, KYNU, L3MBTL4, LAMA2, LAMA4, LDB2, LDHC, LDLRAD4, LHFPL2, LHFPL6, LHX4, LIMS1, LIPA, LMAN1, LPP, LRFN2, LRFN5, LRIT2, LRIT3, LRP1B, LRRC7, LRRIQ3, LRTOMT, LSAMP, LUZP2, LY86, MACROD2, MAGEA4, MAGEB10, MAGI1, MALRD1, MAML3, MAN1C1, MAN2A1, MAP3K20, MAP3K21, MAP3K5, MAP4, MAP7D2, MAPK8, MARCHF1, MARCO, MAST4, MBD5, MBOAT2, MCF2L, MCM9, MCMDC2, MDGA2, ME2, ME3, MED13, MEIS2, METTL15, MFSD6, MGMT, MIA3, MICAL2, MIGA1, MKLN1, MLLT3, MMP16, MPP4, MPP7, MRPS22, MRRF, MTA3, MTUS2, MYCBP2, MYH2, MYH7, MYLK4, MYO16, MYO3A, NAALADL2, NALCN, NALF1, NARS2, NAV2, NCAM2, NCF2, NCKAP5, NCOA2, NDST3, NEDD9, NEGR1, NEK11, NEK9, NELL1, NELL2, NKAIN2, NKAIN3, NLGN1, NLGN4X, NME7, NME8, NNT, NOSTRIN, NOTCH1, NPHP1, NPR1, NPR3, NPSR1, NREP, NRG1, NRG2, NRG3, NRP1, NRXN1, NRXN3, NSD1, NSMAF, NTRK2, NUCB2, NXPH2, NYAP2, OLFML2B, OPCML, OR12D3, OR2L13, P4HA2, PACRG, PAK5, PAN3, PARD3, PARN, PAX3, PCDH15, PCDHGA12, PCED1B, PCLO, PCNX1, PCNX2, PDE10A, PDE1A, PDE1C, PDE4B, PDE7B, PDE8A, PDE9A, PDGFD, PDIA5, PDIK1L, PDLIM5, PDS5A, PEX7, PGGT1B, PHACTR1, PHF10, PHF11, PHRF1, PIGB, PJA2, PKM, PKN2, PLAA, PLCL1, PLCL2, PLD5, PLEC, PLPPR5, PMS1, POLE, PPFIA2, PPFIBP2, PPP1R9A, PPP2R2B, PPP3CA, PRDM5, PREPL, PREX2, PRIM2, PRKCH, PRKCQ, PRKG1, PRKG2, PRKN, PROM1, PRSS23, PSG9, PSMA1, PSME4, PTCHD4, PTGFR, PTK2, PTPN3, PTPRC, PTPRD, PTPRN2, PTPRT, PUS10, RAB11FIP2, RAB27B, RAB3GAP1, RAB6B, RAD51B, RADIL, RAI1, RAP1A, RAP1GAP2, RAPGEF4, RASA4B, RASAL2, RB1, RBAK, RBFOX1, RBKS, RBMS2, RBMS3, RBP4, RCAN2, REC8, RERE, REXO2, RFESD, RFX2, RGL1, RGS6, RGS7, RIMS1, RIT2, RNF150, ROBO2, ROBO3, ROPN1, RP1, RPTOR, RPUSD1, RREB1, RUFY3, RUNX2, RUVBL1, RYR1, RYR2, SAMD12, SCN5A, SCN8A, SCN9A, SDC2, SDCBP, SDK1, SEC23A, SELENOI, SELENOM, SEMA3A, SEMA3C, SEMA4C, SEMA5A, SEMA6A, SETDB1, SFI1, SFRP1, SGCD, SGCZ, SGK3, SGMS1, SGPP2, SGSM1, SH3GL3, SHANK2, SHC3, SHROOM2, SIGLEC11, SIK3, SIRPA, SKAP2, SLAMF6, SLC13A1, SLC17A1, SLC22A23, SLC25A13, SLC25A21, SLC25A29, SLC2A13, SLC30A8, SLC35B4, SLC35D4, SLC39A8, SLC44A5, SLC45A4, SLC5A1, SLC6A6, SLC7A6, SLCO6A1, SLIT1, SLIT3, SMAD2, SMCHD1, SMCO2, SMYD3, SNCAIP, SND1, SNTB1, SORBS1, SORCS1, SOX5, SOX6, SPAG16, SPATA18, SPATA21, SPECC1L, SPOCK3, SPTA1, SPTB, SREBF1, SRL, SS18, ST14, ST3GAL3, ST6GALNAC5, ST8SIA4, STAG1, STAT2, STIM1, STK4, STPG2, STRN3, STX16, SUGCT, SUMO2, SUPT3H, SUPT6H, SV2B, SV2C, SYCE1L, SYCE3, SYNDIG1, SYNE1, SYT10, SYT14, SYT9, SYTL3, TAFA1, TAFA5, TANC1, TANC2, TAS2R14, TBC1D14, TBC1D16, TBCA, TBCCD1, TBL1XR1, TCFL5, TEAD1, TENT5A, TFAP2A, TFPI, TGFB2, THADA, THBS2, THPO, THSD7A, THSD7B, TIAM1, TMEM108, TMEM132C, TMEM132D, TMEM232, TMEM268, TMEM61, TMEM67, TMPRSS11F, TMPRSS2, TMPRSS7, TNIK, TNNI3K, TNR, TNRC6A, TNS1, TPGS1, TPK1, TPST2, TRAF3, TRAPPC6B, TRDN, TRHDE, TRIM36, TRIM45, TRIM5, TRIM55, TRIM71, TRIO, TRMO, TRPA1, TRPC4, TRPM1, TRPM6, TRPS1, TSHZ2, TSPAN5, TSTD2, TTC33, TTK, TTYH2, TUT4, UBAC2, UBE2E2, UBIAD1, UBQLN1, UBR2, UCHL5, UGT8, ULK4, UNC13B, UNC13C, UNC5A, UNC79, USF3, USH2A, USP2, USP6NL, UTP11, UTRN, VEPH1, VIT, VPS13B, VPS50, VSTM2B, VSTM4, WARS2, WASHC3, WBP4, WDFY3, WDFY4, WDR17, WDR27, WDR72, WFDC8, WNK2, WNT3, WSCD1, XIRP2, XKR6, YES1, YIPF4, YJEFN3, YTHDF2, ZBTB11, ZC3HAV1, ZCCHC8, ZER1, ZFAND2B, ZFP14, ZMYM4, ZNF106, ZNF215, ZNF277, ZNF385D, ZNF521, ZNF773, ZNF804A, ZNF836, ZNF90, ZSCAN32

Column: NIHMS61925-supplement-2.pdf-2-Gene
Caption: of complete genomes to generate comprehensive catalogues of genetic alterations (for coverage statistics see **Supplementary Table 1**)
Genes (38): ABCF3, ADAMTS18, AGAP2, ANKRD17, ANKRD50, ATG9A, ATM, CALCRL, CEACAM1, CHSY3, CNGA4, DCC, EPB41L3, FBN2, FLG, FLNB, G6PC1, H2BC11, HIC1, KCNK9, KCTD8, KIT, LCA5, MEGF10, MIA3, MTREX, MYH2, MYH7, MYO1F, OR5H6, PCDH11X, PHF10, PIPOX, ROS1, RPGRIP1, SF3B1, SMCHD1, TEKTL1

Column: NIHMS61925-supplement-2.pdf-3-SORBS1
Caption: of complete genomes to generate comprehensive catalogues of genetic alterations (for coverage statistics see **Supplementary Table 1**)
Genes (51): AASDH, ABI3BP, ADAP2, ASTN1, BCAT1, CHD5, CHPF2, CNTRL, DCAF8L1, DGKG, DNPEP, FAM135B, FAT2, FREM2, GALNT13, GBP7, GLUD1, KCNJ4, KIF19, KIF1A, KIF2B, KLHL11, KPNA7, LRP4, MEIS2, MYC, OGDH, PCDHA2, PCDHA3, PCDHB11, PCSK2, PDS5A, PLEC, PTEN, RP1, RYR2, RYR3, SDHA, SEMA3D, SETX, SH3RF2, SLC13A3, SLC22A2, SPAG17, STAB1, TEKT3, TNNT3, UBR4, ZC3H13, ZNF208, ZNF236

Column: NIHMS61925-supplement-dataset4.xlsx-6-Donor_gene; NIHMS61925-supplement-dataset4.xlsx-6-Donor_gene_ID
Caption: and their phylogeny, we initially constructed phylogenetic trees based on copy number (Supplementary Fig. **4**)
Genes (62): AADAT, ACYP2, ADAD1, AKAP19, ALMS1, AP3S1, APBA1, ATXN2, B3GALT5, BACE2, BIRC6, BLTP1, BRPF3, CACNB2, CKLF, CLEC16A, CRELD1, CWF19L2, DENND1A, DGKB, DNAJC1, DPP6, EPAS1, ERC2, ERG, ETV1, ETV7, FAM135A, GALNTL6, GRID1, IGSF5, KCNH5, KIF13B, KSR1, LSM12, MDGA2, MDN1, MLLT10, NCOR2, NEDD4L, NEK6, NIBAN2, NXN, PLIN2, PLPP1, PPP6R3, PRKCE, PTPN11, PTPRN2, QTMAN, RAB3C, RNGTT, SAXO1, SETD5, SH3RF1, SHISAL1, SLX4IP, TBL1XR1, TFEC, WDR37, ZMYND11, ZNF44

Column: NIHMS61925-supplement-dataset4.xlsx-6-Acceptor_gene; NIHMS61925-supplement-dataset4.xlsx-6-Acceptor_gene_ID
Caption: and their phylogeny, we initially constructed phylogenetic trees based on copy number (Supplementary Fig. **4**)
Genes (58): ADAP2, AKAP13, AKAP19, ATP9B, ATXN2, BLTP1, CAB39, CCDC171, CDH5, CEP85L, CKLF, CLEC16A, CYB5D1, DCC, DHX38, DPP6, DSCAML1, EPAS1, ERG, GALNTL6, GLIS3, GPR55, GRID1, GRK5, HGSNAT, HIF1A, HIPK3, KCND2, KSR1, LIPC, MDGA2, MLLT10, MLLT3, MORC3, MX1, NCKAP5, NCOR2, NLK, PDE4D, PDPR, PLPP1, PNPLA1, PPP2R5E, PPP6R3, PRKCE, PRRT3, PTPRN2, QTMAN, RAB31, RNF214, RPH3A, SLC37A1, TAGLN, TBL1XR1, TFEC, TMPRSS2, ZNF442, ZPR1

Column: NIHMS61925-supplement-dataset4.xlsx-7-Donor_gene; NIHMS61925-supplement-dataset4.xlsx-7-Donor_gene_ID
Caption: and their phylogeny, we initially constructed phylogenetic trees based on copy number (Supplementary Fig. **4**)
Genes (28): ACLY, AK8, ATG16L1, BCAR3, CFAP69, CLEC12A, DGKH, DHCR24, EGLN3, ERG, FAM204A, FOXP1, KIF2A, MACF1, MCCC2, MCPH1, MIPOL1, MMRN2, MTREX, PPP3CA, PRIM2, PXYLP1, RAPH1, SLC1A3, TACC1, TMPRSS2, TRPV2, UNC5B

Column: NIHMS61925-supplement-dataset4.xlsx-7-Acceptor_gene; NIHMS61925-supplement-dataset4.xlsx-7-Acceptor_gene_ID
Caption: and their phylogeny, we initially constructed phylogenetic trees based on copy number (Supplementary Fig. **4**)
Genes (34): ADSL, AKR1C3, AMFR, ANKDD1B, AP3B1, ARL5C, ATG16L1, CCDC178, CHCHD3, CIC, CLEC12A, DEDD2, ERG, FOXP1, FRMD4B, LIPF, LRRN2, MSH3, NMT1, OPTC, PLK2, PLPP1, PLXDC1, PRIM2, PTPN3, RAI1, SHQ1, SRP54, STIP1, TBX3, TMPRSS2, ZFX, ZNF804A, ZNF90

Column: NIHMS61925-supplement-dataset4.xlsx-8-Donor_gene; NIHMS61925-supplement-dataset4.xlsx-8-Donor_gene_ID
Caption: and their phylogeny, we initially constructed phylogenetic trees based on copy number (Supplementary Fig. **4**)
Genes (25): ABI1, ADGRD1, BFSP1, CNIH3, DYRK1A, ERG, HS6ST3, IL18BP, KCTD11, MGAT4A, MOGAT1, NALCN, NT5M, NUFIP1, PDE4B, PHF12, PHKB, PRKG1, PTK2, RIMS2, SLC45A3, TMC1, TMPRSS2, TRPM6, TSC22D1

Column: NIHMS61925-supplement-dataset4.xlsx-8-Acceptor_gene; NIHMS61925-supplement-dataset4.xlsx-8-Acceptor_gene_ID
Caption: and their phylogeny, we initially constructed phylogenetic trees based on copy number (Supplementary Fig. **4**)
Genes (29): ABI1, ACSL3, AQP9, ATP8A1, CNR2, CRACDL, DOCK1, GUCY2D, HMBOX1, HS6ST3, HSPG2, MIDEAS, MOGAT1, NALCN, NEDD4, NRAS, NUMA1, PDE4B, PEMT, PHKB, PRKG1, RBM20, RIMS2, RRBP1, SYT1, TMC1, TMPRSS2, TRPM6, TSGA10
